Paper: PMC11240828
Gene lists read by software from the paper's tables and supplementary files (Rummagene). Names were converted to human gene symbols, whatever the organism studied; row order is not kept.

Column: cancers-16-02327.nxml-Table_1-Unnamed_0
Genes (9): CDH1 POLD1 MLH1 CDK4 BRCA1 PALB2 APC RAD51D MUTYH

Column: cancers-16-02327.nxml-Table_1-Multi-Gene_Panel
Genes (9): SMAD4 NBN POLE CHEK2 MSH2 BRCA2 ATM CDK12 PTEN

Column: cancers-16-02327.nxml-Table_1-Unnamed_2
Genes (9): RAD51C POLE CDKN2A TP53 MSH6 NF1 EPCAM BARD1 BRIP1

Column: cancers-16-02327.nxml-Table_3-GENE
Genes (5): POLE BRCA1 CHEK2 BRCA2 MUTYH
